Paper: PMC8255141
Gene lists read by software from the paper's tables and supplementary files (Rummagene). Names were converted to human gene symbols, whatever the organism studied; row order is not kept.

Column: bt-29-4-399.nxml--Primers
Caption: genes were upregulated and 7 genes were downregulated in both old and young rats (**Table 2**)  Genes that are either up-regulated or down-regulated in both young and old ratsOldLOC100911186PNPLA2FAM50ASPATC1LINTS1AFMTUBA1CKNG1L1ALBMFFAABR07065493.1LOC100911833UBE2BVKORC1L1LRRC23AC106663.1AABR07059639.1GPR88ANKRA2
Genes (7): C3 C5 GAPDH NFKB1 TLR4 TREM1 TYROBP

Column: bt-29-4-399.nxml--Gene
Genes (13): AFM ALB ANKRA2 FAM50A GPR88 INTS1 LRRC23 MFF PNPLA2 SPATC1L TUBA1C UBE2B VKORC1L1
